Paper: PMC5183581
Gene lists read by software from the paper's tables and supplementary files (Rummagene). Names were converted to human gene symbols, whatever the organism studied; row order is not kept.

Column: Table8.xlsx-Sheet1-Unnamed_4
Caption: A total of 195 DEGs was detected (Table **S8**)  Click here for additional data file
Genes (671): ABCC11 ABCC6 ABI3BP ABLIM1 ACKR3 ACOD1 ACOT11 ACSM3 ADAM33 ADAM8 ADAMTS10 ADAMTS18 ADAMTSL2 ADAMTSL3 ADCY5 ADCY8 ADGRE1 ADGRE3 ADGRF1 ADGRG3 ADGRL3 ADGRV1 ADIPOQ ADORA2B ADRA1B AFF3 AGMO AGR2 AGTR1 AK7 AKAP12 ALDH3B2 ALOX5 ALOX5AP ALPL AMIGO2 AMPD3 ANGPT1 ANGPT4 ANGPTL2 ANGPTL4 ANGPTL5 ANKRD22 ANKRD29 AOAH AOC1 APOBEC3A APOF APOL6 AQP1 AQP9 ARG2 ARHGEF19 ARHGEF28 ARL10 ARSL ASB5 ASGR2 ASPN ATP10B ATP12A ATP1A2 ATP2C2 ATP6V1B1 AXDND1 B3GALT5 B3GNT8 B4GALNT1 BAMBI BARX1 BARX2 BATF BATF3 BCAS1 BCL2A1 BGN BHLHA15 BHMT2 BICD1 BMP4 BMP6 BOC BPIFA1 BST1 C19orf38 C1QTNF1 C1QTNF7 C8orf34 C9 CACNA1B CACNA1G CAMK1D CAPN14 CAPN8 CASP4 CAV1 CAVIN3 CBFA2T3 CBLN2 CCDC102B CCDC13 CCDC68 CCKAR CCL1 CCN4 CCN5 CD14 CD248 CD300LB CD34 CD40 CD44 CD48 CD55 CD5L CD69 CD7 CD80 CD82 CDA CDCA7 CDH16 CDH19 CDK6 CDKN1C CELA1 CEP72 CFAP44 CFLAR CHI3L2 CHIA CHL1 CHRDL1 CIB4 CIDEC CILP CLDN23 CLXN CMKLR2 CNIH3 CNN1 CNTN3 COL4A5 COL6A2 COL8A1 CORO2B CPAMD8 CPAP CPB2 CPE CRISP3 CSDC2 CSF3 CSF3R CSPG4 CTLA4 CTSC CTSL CX3CR1 CXCL14 CXXC5 CYP1B1 CYP27B1 CYP2B6 CYP2F1 CYP2U1 DBN1 DCSTAMP DDAH2 DDIT4L DEGS2 DES DIPK1B DIPK1C DIRAS3 DKK2 DKK4 DMGDH DMRTA1 DMXL2 DNAJB9 DOCK3 DPYSL5 DRC2 DUSP4 DZANK1 E2F2 ECHDC1 ECM2 ECRG4 EEF1A2 EGFLAM ELN ENHO ENO2 ENPP1 EPHA3 EPHA5 ESPNL ESYT3 EVC FABP3 FAM111A FAM13C FAM151A FAM3D FAT4 FBLN2 FBP1 FBP2 FCAR FERMT1 FEZ1 FFAR2 FGF11 FGF23 FGFBP1 FGFR4 FGG FGR FHL1 FHL5 FIBIN FLNC FMO3 FMO5 FMOD FN1 FOXA1 FOXI1 FOXO6 FRMD3 FXYD2 FYB1 G0S2 GAD2 GALNT15 GALNT16 GALNT8 GALNTL5 GARIN4 GAS1 GAS6 GCA GCAT GEM GFAP GGN GHRH GJA5 GLB1L2 GNAT3 GP2 GPAT2 GPR153 GPR20 GPR37 GPR84 GPRC5A GRAMD2A GSAP GSDMC GSN HAND1 HCK HCN1 HEPACAM2 HES1 HES6 HEY2 HIF3A HOXA10 HRG HRH2 HSPA6 HSPA8 HSPB6 HSPB8 HTR1B HTRA3 ICAM4 ICAM5 IGDCC4 IGF2 IGFBP1 IL10 IL17A IL17B IL17RE IL17REL IL18BP IL19 IL1B IL1R2 IL1RAP IL1RN IL33R IL6 IL7R INHBA INHBB INPP5E IRAG1 ISG20 ISLR ITGA11 ITGA7 ITGAV ITGB5 ITGBL1 ITIH4 ITIH5 JAG2 JAK2 JAM3 KANK2 KANK4 KCNA5 KCNC4 KCNH2 KCNJ15 KCNJ8 KCNK10 KCNK3 KCNS1 KCNS3 KERA KIAA0319 KIT KLF11 KLK7 KMO KRT15 KRTAP27-1 LAMB4 LARGE2 LCP1 LDB2 LDLRAD1 LGI2 LIPM LIPN LMAN1L LMCD1 LOXL1 LPO LRRC10B LTBP4 LYN MAB21L3 MAMDC2 MANF MAP1A MAP2 MAPK13 MARCKSL1 MARCO MATN2 MCEMP1 MEFV MELTF MFAP4 MFRP MFSD2A MGAM MLPH MLXIPL MMP11 MMP15 MMP16 MMP25 MN1 MPZ MRC2 MS4A3 MST1R MSX2 MUC1 MUC13 MUC16 MUC20 MUC3A MXD1 MXRA8 MYD88 MYL9 MYLK2 MYO3A MYO7B MYOC MYOCD MYPN MYRFL MYRIP NAIP NCF4 NDNF NEURL1 NEURL1B NFAM1 NFE2 NFKBIA NGEF NGFR NIM1K NKD1 NLRP12 NMI NOTCH3 NPNT NR4A1 NRCAM NREP NRIP3 NTNG1 NTRK2 NXPE4 NXPH2 NYAP1 OCSTAMP ODAM OGN OLFM4 OSCAR OSM OXT P2RX6 P4HA3 PABPC1L PADI4 PAH PALM PALM3 PATL2 PAX8 PCOLCE2 PCSK6 PDE1B PDE4C PDGFRB PDIA2 PDLIM3 PDZK1IP1 PDZRN4 PEG10 PGF PHLDB1 PI16 PIK3IP1 PIM1 PKD2L1 PKDCC PLAUR PLCD1 PLCE1 PLEK PLIN2 PLIN4 PLK2 PMP22 PMVK PODN POPDC2 PPIL6 PPP1R14A PPP1R1A PPP4R4 PRDM16 PRELP PRG4 PRIMA1 PROC PROCA1 PROM1 PROM2 PROSER2 PROZ PRRT1 PRSS22 PRSS58 PSORS1C2 PSTPIP2 PTAFR PTER PTGDR2 PTGFR PTGIS PTGS2 PTPN5 PTPRS PTPRU PTX3 QSOX1 RAB15 RANBP3L RASGRP4 RASL11A RASL11B RBBP8NL REM1 RET RETN RETREG1 RGS11 RGS5 RHBDL1 RIMBP2 RIMKLB RIPOR2 RND1 RNF121 RPS6KA3 RRAD RTN4IP1 RUBCNL RXRG S100A12 S100A2 S100A8 S100A9 SCARA5 SCLY SCN10A SCN3B SCN7A SCNN1D SCRN1 SCUBE3 SDC4 SDCBP2 SDR9C7 SDS SDSL SEC14L4 SELP SEMA5A SEMA5B SEMA7A SERPINB13 SERPINE1 SERPINF2 SFRP2 SFTPC SGCE SHANK2 SHISAL1 SHOX2 SLC12A3 SLC13A4 SLC13A5 SLC1A1 SLC1A2 SLC22A1 SLC22A13 SLC22A14 SLC26A4 SLC26A9 SLC27A6 SLC28A1 SLC28A2 SLC34A2 SLC39A14 SLC39A2 SLC39A8 SLC41A1 SLC4A11 SLC5A5 SLC6A14 SLC6A17 SLC6A2 SLC7A4 SLC8A3 SLIT1 SLPI SNN SNPH SOCS3 SOD2 SOX21 SPARCL1 SPON2 SPP2 SPTSSA SRCIN1 SRGAP3 SRGN SSC5D ST14 STAC2 STAG3 STEAP4 STRC STUM SULT1E1 SUSD1 SYNPO2 SYT17 TARM1 TARS1 TASP1 TCAP TCEA2 TCF19 TCN1 TENM3 TFCP2L1 TG TGM3 THBS3 THEM6 THRSP TLR2 TMC5 TMCC2 TMEM100 TMEM130 TMEM132E TMEM151A TMEM45B TMEM59L TMEM61 TMEM63C TMEM8B TMIGD3 TMOD2 TMPRSS3 TMPRSS4 TNFAIP3 TNFRSF11B TNFRSF19 TNFRSF6B TNFSF10 TNFSF18 TNIP1 TNIP3 TNXB TOGARAM2 TPM2 TPPP TRAPPC3L TRARG1 TREM1 TREML2 TRIL TRIM29 TRIM63 TRPV3 TTC8 TTR TUFM UGT2A3 UGT8 UPP1 VEPH1 VGF VIT VLDLR VMP1 VPS37D WDR72 WNT11 WNT2B XG ZAN ZC3H12A ZDHHC1 ZNF362 ZNF521 ZNF683 ZNF704 ZSCAN10

Column: Table8.xlsx-Sheet2-LRRC10B
Caption: A total of 195 DEGs was detected (Table **S8**)  Click here for additional data file
Genes (163): ADAMTS10 ADAMTSL2 ADAMTSL3 ADCY5 ADGRE1 ADGRG3 ADGRV1 ADORA2B AGR2 ALPL APOL6 AQP1 BARX2 BCL2A1 BOC C1QTNF7 CACNA1G CAPN14 CBFA2T3 CD14 CD34 CD48 CD55 CD82 CDA CHI3L2 CNN1 COL8A1 CSF3 CTSL CX3CR1 CXCL14 CYP1B1 DDAH2 DES E2F2 EGFLAM ELN ENPP1 FABP3 FAM111A FAT4 FBP2 FFAR2 FMO5 FOXA1 FYB1 GALNT15 GALNT16 GEM GJA5 GPR153 GSN HCK HEPACAM2 HSPA6 HTRA3 IL17REL IL19 IL1B IL1R2 IL1RAP IL1RN IL33R IL6 INHBA INHBB IRAG1 ISG20 ITGB5 KCNJ8 KLF11 KRT15 LDLRAD1 LMCD1 MAB21L3 MCEMP1 MEFV MFSD2A MLPH MN1 MRC2 MST1R MUC16 MUC20 MXRA8 MYO3A MYOC NCF4 NEURL1 NEURL1B NFE2 NOTCH3 NR4A1 NRCAM PABPC1L PALM PALM3 PAX8 PCOLCE2 PDZK1IP1 PGF PIK3IP1 PIM1 PKD2L1 PLAUR PLEK PLIN2 PMP22 PPP1R14A PRELP PROM1 PRSS22 PSTPIP2 PTAFR PTGS2 RASL11A RETN RIPOR2 RND1 RRAD RUBCNL S100A12 S100A8 SCARA5 SDCBP2 SDR9C7 SEC14L4 SELP SEMA5A SEMA7A SERPINE1 SERPINF2 SHISAL1 SLC13A5 SLC1A2 SLC28A1 SLC39A8 SLC41A1 SLC4A11 SLC6A17 SLPI SOCS3 SPP2 SRGN STAC2 STEAP4 TARM1 TCN1 TGM3 THBS3 TMC5 TMEM100 TMPRSS4 TNIP1 TNXB TREM1 TRIL UPP1 VLDLR WNT2B ZDHHC1 ZNF521

Column: Table7.xlsx-Sheet1-Unnamed_4
Caption: A mere total of 21 genes was identified as DEGs (Table **S7**)  Click here for additional data file
Genes (244): ABCA4 ACKR3 ACSS2 ACTA1 ACTG2 ADAM18 ADAM23 ADAMTS18 ADAMTS4 ADAMTS6 ADAMTS9 ADCY5 ADGRB3 ADGRF1 ANXA10 AOC1 APOL6 AQP5 ASTN1 ATP13A4 ATP4B AZU1 B4GALNT3 BARX1 BBOX1 BDKRB1 BTN1A1 C1QTNF1 C1orf146 C2orf72 CACNA1E CACNA1I CACNG3 CACNG8 CALM2 CASR CATSPERT CBLN2 CDH16 CDH18 CDH6 CFAP299 CHRDL1 CIDEC CLRN3 CNN1 CNTNAP5 COL8A1 COX7A2 CPB2 CRHR2 CRISP3 CRYGN CTNND2 CXCR5 CYP2B6 DAO DCDC1 DES DGAT2 DHRS7 DISP2 DISP3 DMP1 DNAH5 DNAH8 DNAJC12 EEF1A2 ELAVL2 ELN ERICH2 FAT3 FBN3 FBP1 FCAMR FGF18 FGF3 FLNC FNDC8 FOXL1 FOXN1 FXYD2 GADL1 GALNT15 GBA3 GCAT GFPT2 GJA5 GLRA3 GOLPH3L GP2 GPAT2 GPR37 GRIN2A GRIN2B GRM5 GRM7 GUCY1A2 GZMM H2BC12L HAND1 HAO1 HAS1 HHIP HIPK2 HMCN2 HMGCLL1 HOXA11 HRG HSD17B2 HSPA6 HTR1B HTRA3 IFITM1 IFNG IFT81 IGDCC3 IGSF21 IL12B IL17C INHBA INSIG1 ITGBL1 KCNH5 KCNIP4 KCNK10 KCNN4 KNG1 KRT2 KRT73 KRT84 LDB2 LIX1 LPO LRAT LRATD1 LRFN5 LRRC10B MARCHF11 MDGA2 MEIOB METTL25 MPZ MROH2A MRPL33 MS4A1 MS4A13 MUC1 MUC15 MYH15 MYPN NETO2 NGEF NKD1 NOS1 NOTO NPPB NR4A1 NR4A3 NRIP3 NT5DC1 NTRK2 ODC1 OXT P2RX1 P4HA3 PAH PAX2 PAX7 PCDHB4 PCOLCE2 PDIA2 PDZRN4 PGBDF PI15 PKHD1 PLEKHS1 PNMA8B PORCN PPP1R14A PRAME PRELP PRPH PTGIS PVALB RD3 RIPPLY3 RPL24 RPL26 RPL36AL RPS15A RPS25 RPS29 RXFP1 RXRG SAG SAXO1 SCN1A SCN7A SCUBE3 SEMA5A SERPINB13 SH3RF2 SIL1 SIX2 SLC16A9 SLC1A2 SLC27A6 SLC34A2 SLC4A11 SLC6A17 SLC9A4 SLC9A6 SPINK6 STAC2 SYT17 TAFA1 TCF21 TECTA TFF3 TGM2 THBS3 THBS4 TMC5 TMEM132E TMEM151A TMEM266 TMPRSS11D TNC TNFAIP6 TPD52L3 TRARG1 TRDN TRHDE TRIM9 TSBP1 TSPAN8 UGT1A1 UPP2 VNN2 WNT2B XKR4 ZNF385B ZNF683

Column: Table10.docx-0-Gene_name; Table11.xlsx-Table_S10-Unnamed_2
Caption: 16 and 21 target genes were obtained for these two DE miRNAs respectively (Table **S10**)  Click here for additional data file
Genes (35): ABCA4 ADAMTSL2 AJUBA AQP1 AQP5 ATP1A2 CALB1 CCR9 COL7A1 CX3CR1 CXCL14 CYP1B1 EPHA5 FAM13C FOXI1 GALNT18 GFRA2 GRM5 ISLR ITGB5 KERA KIT KLF11 NDNF PDYN PRELP PRIMA1 SCN1A SEC14L4 SERTAD4 SV2B TEX101 THRSP TRIM29 UGT8

Column: Table6.xlsx-Sheet1-Unnamed_4
Caption: A total of 194 DEGs (commonly identified by both approaches) was detected (Table **S6**)  Click here for additional data file
Genes (746): ABCA4 ABCC11 ACE ACOD1 ACOT11 ACSL4 ACSM3 ADA ADAM18 ADAM19 ADAM23 ADAM8 ADAM9 ADAMTS4 ADAMTS6 ADAMTS8 ADAMTSL2 ADAMTSL3 ADGRB3 ADGRE1 ADGRE3 ADGRG3 ADGRV1 ADORA2B ADRB1 AFF3 AGMAT AGTR1 AJUBA ALDH1A3 ALDH1L2 ALOX5AP ALPL AMPD3 ANGPT1 ANO1 ANO3 AOAH AP4S1 APLNR APOBEC3A APOF AQP1 AQP5 AQP9 ARHGAP42 ARID5B ARL11 ARL5C ARSL ASB18 ASB5 ASPN ATF5 ATP10B ATP12A ATP1A2 ATP4B AXDND1 AZU1 B3GNT8 BAMBI BARX2 BATF BATF3 BBOX1 BCL2A1 BGN BHMT2 BICD1 BIN2 BIRC3 BLK BMP1 BOC BPIFA1 BST1 C12orf75 C16orf54 C19orf38 C1QTNF7 C5AR1 CA5A CACNA1B CACNA1E CACNA1I CACNG8 CADM2 CALB1 CALCA CALM2 CAMK2A CAMK2B CAPN14 CASP4 CASS4 CCDC102B CCDC13 CCDC39 CCKAR CCL1 CCL2 CCL20 CCL22 CCL4 CCR1 CCR3 CCR4 CCR9 CCRL2 CD101 CD14 CD274 CD300LB CD34 CD4 CD40 CD48 CD53 CD55 CD68 CD69 CD80 CDA CDH12 CDH16 CDH18 CDH19 CDH22 CDH6 CDK6 CDKN1C CEBPE CELA1 CEP70 CFAP299 CFLAR CHI3L2 CHIA CHST1 CHST4 CIB3 CITED4 CLDN23 CLEC4D CLEC4E CLRN3 CLXN CNIH3 CNNM1 CNTN3 CNTN6 CNTNAP5 COL28A1 COL7A1 CORIN CORO1A COX7A2 COXFA4L3 CP CPAP CPB2 CRYGN CSF3 CSF3R CTLA4 CTNND2 CX3CR1 CXCL14 CXCL2 CXCR2 CXCR5 CXXC5 CYP1B1 CYP27B1 CYP27C1 CYP2B6 CYP2F1 CYRIB CYTH4 DAB1 DBH DBP DCDC1 DCSTAMP DDIT4L DEGS2 DEPTOR DGAT2 DHRS9 DIPK1B DIRAS3 DISP3 DKK2 DKK4 DMBT1 DMGDH DMRTA1 DMXL2 DNAH17 DNAH5 DNAH8 DNAI2 DNAI4 DNAI7 DNAJC12 DRC2 DSCAM DUOXA2 DUSP2 E2F2 E2F3 ECM1 EFHD2 EGFLAM EGR3 ELAVL2 EMB ENO2 EPCIP EPHA5 EPHA6 EPHB3 ERICH2 ERICH5 FAM111A FAM13C FAM151A FAM162B FAM217A FAM78B FAS FASN FBN3 FBP2 FCAR FCRLA FERMT1 FFAR2 FGD3 FGF18 FGF23 FGFR4 FGGY FGR FMNL1 FMO3 FMO5 FNDC8 FOSL1 FOXA1 FOXI1 FOXN1 FOXO6 FRK FUT2 FUT8 FYB1 G0S2 GAD2 GAL GALM GALNT16 GALNT18 GALNT8 GALNTL5 GALNTL6 GAPT GARIN4 GATA3 GBA3 GDF10 GFPT2 GFRA2 GHRH GNAT3 GPD1 GPR84 GRAMD2A GRIN2A GRIN2B GRM5 GRM7 GSAP GSDMC GSR GTF2B GTSF1 GZMB H1-10 H2AC20 H2BC12L HAPLN1 HCK HCN1 HEPHL1 HES1 HES7 HHIP HIF1A HIGD1B HMGB1 HMGCLL1 HOXA6 HOXB2 HOXB3 HRH2 HSH2D HSPA6 ICAM4 ICAM5 IER5 IFIT2 IFIT3 IFITM1 IFNG IGDCC3 IGDCC4 IL10 IL12B IL12RB2 IL17A IL17C IL17F IL17RE IL18R1 IL18RAP IL19 IL1A IL1B IL1R2 IL1RAP IL1RN IL22RA2 IL23R IL2RA IL2RG IL33R IL38 IL6 IL7R INHBB INSL6 IRX5 ISG20 ISLR ITGAM ITGB5 ITGB6 ITIH5 JAG2 JAK2 KANK4 KCNA5 KCNH5 KCNIP4 KCNS1 KERA KIAA0319 KIF25 KIT KLF11 KLHL17 KMO KPNA7 KRT15 KRT2 KRT73 KRT77 KRT84 KSR2 LAG3 LAMB4 LCP1 LDB2 LDLRAD1 LGI2 LGR5 LGR6 LIF LIPK LIPM LPL LRFN2 LRRC38 LRRC3B LRRC63 LTB LTBP4 LY6G6D LYN MAB21L3 MADCAM1 MALRD1 MAMDC2 MANF MAP3K8 MARCHF10 MARCHF11 MARCHF3 MARCKSL1 MARCO MAT1A MATN4 MCEMP1 MCF2L2 MDGA2 MEFV MEIOB MELTF METTL25 MFAP4 MGAM MKNK1 MLXIPL MMP11 MMP25 MMP9 MORN5 MRC2 MRPL33 MRPS35 MS4A1 MS4A3 MSX2 MT2A MUC1 MUC13 MUC15 MUC20 MXD1 MYH15 MYL11 MYO3A MYO7B MYRIP NAIP NALF1 NCF1 NCF2 NCF4 NCR1 NDNF NDUFV2 NEFM NEURL1 NEURL1B NFAM1 NFE2 NFKB2 NFKBIA NIN NKAIN1 NLRP12 NLRP3 NOS1 NOS2 NOTCH3 NOTO NPNT NRCAM NT5DC4 NTM NTNG1 NXPH2 OCA2 OCSTAMP ODAM ODC1 OPN5 OR51D1 OSCAR OSM P3H2 PABPC1L PADI4 PAX7 PDCD1LG2 PDE2A PDE4B PDE4C PDPN PDYN PDZK1IP1 PEG10 PEG3 PGBDF PGF PHF21B PHGDH PHOX2B PIK3IP1 PIK3R5 PIM1 PLAUR PLCE1 PLEK PLEKHH3 PLEKHS1 PLK2 PNKD PODN PON3 POU6F2 PPBP PPP2R2B PRAME PRELP PRIMA1 PROKR2 PROM2 PROZ PRPH PRR15L PRR5L PRRT4 PRSS22 PRSS58 PSORS1C2 PSTPIP1 PSTPIP2 PTAFR PTGDR2 PTGFR PTGS2 PTPN5 PTPRS PTPRT PTPRU PTX3 PVALB RAC2 RAP1GAP2 RASGRP4 RASL11B RBBP8NL RD3 REM1 RETN RFLNA RGS18 RIDA RIMBP2 RIMKLB RIPOR2 RND1 RNF121 RNF175 RNF223 ROGDI RPL24 RPL26 RPL36AL RPS15A RPS19 RPS23 RPS25 RPS27 RPS29 RRAD RTN4IP1 RUBCNL RXFP1 RYR1 S100A12 S100A2 S100A8 S100A9 S1PR4 SACK1E SAMD9 SAMSN1 SAXO1 SBSN SCARA5 SCGB1A1 SCN10A SCN1A SCNN1D SDC4 SDCBP2 SDR9C7 SDS SDSL SEC14L4 SELE SELL SELP SELPLG SEMA5B SEMA7A SERPINB1 SERPINB10 SERPINB13 SERPINE1 SERPINF2 SERTAD4 SGCE SGK1 SIL1 SLA SLAMF6 SLC11A1 SLC13A4 SLC13A5 SLC16A12 SLC1A7 SLC22A1 SLC22A13 SLC22A14 SLC24A1 SLC25A21 SLC26A4 SLC26A9 SLC28A1 SLC2A6 SLC35F3 SLC39A14 SLC39A2 SLC4A11 SLC5A5 SLC60A1 SLC6A11 SLC6A14 SLC8A3 SLCO5A1 SLIT1 SLPI SNN SNORC SNRPG SNTB1 SNX10 SNX31 SOCS3 SOD2 SOX21 SPATA3 SPDEF SPDYC SPHKAP SPI1 SPO11 SPP2 SPTSSA SRCIN1 SRGAP3 SRGN SSBP2 ST3GAL2 STBD1 STC2 STEAP4 STUM STX11 SUSD1 SV2B SYT1 TARM1 TCF19 TCN1 TECTA TENM4 TEX101 TG TGM3 THEM6 THEMIS2 THRSP TIMP1 TLR2 TMC5 TMEM107 TMEM156 TMEM63C TMEM8B TMEM92 TMIGD3 TMOD2 TMPRSS11D TMPRSS4 TNF TNFAIP3 TNFAIP6 TNFRSF13C TNFRSF19 TNFRSF21 TNFSF9 TNIP1 TNIP3 TNN TNXB TOGARAM2 TOX3 TPD52L3 TPPP TRAF1 TRAPPC3L TRDN TREM1 TREML2 TRHDE TRIM10 TRIM29 TRIM55 TRIM66 TRIM9 TRPC7 TRPV5 TSPAN32 TSPAN8 TSPO TTC36 TTC6 TTR TUBA8 TUFM TXN UBC UBD UBL5 UGDH UGT2A3 UGT8 UPP1 UPP2 VGF VIT VMP1 VNN1 VNN2 VPS37D VSTM1 WDFY4 WDR64 WNK4 WSCD1 WT1 XKR4 ZC3H12A ZDHHC1 ZNF214 ZNF385B ZNF584 ZNF704 ZSCAN10

Column: Table11.xlsx-Table_S10-Table_S11_DEGs_in_enriched_BPs_KEGG_pathways_and_target_genes_of_DE_miRNAs
Caption: DEGs in the enriched KEGG pathways and target genes of bta-mir-223 or bta-mir-21-3p (Table **S11**)  Click here for additional data file
Genes (66): ADA ALOX5AP BATF3 BOC CCL20 CCR1 CCRL2 CD14 CD274 CD40 CD48 CD53 CD69 CORO1A CPB2 CSF3 CXCL14 CXCL2 CXCL8 CXCR2 DGAT2 EPHB3 F5 FCN1 FGFR4 FGR FOXA1 HCK HIF1A IL17A IL1B IL1R2 IL1RAP IL1RN IL2RA IL6 IL7R INHBB LCP1 LIF LPL MANF MT2A NCF1 NEURL1 NFKBIA PLEK PTGS2 RND1 S100A12 S100A8 SAMSN1 SELL SELP SELPLG SERPINE1 SERPINF2 SNX10 SOCS3 SPI1 STC2 TNFAIP3 TNFRSF21 TNIP1 TTR VNN1

Column: Table11.xlsx-Table_S10-Unnamed_1
Caption: DEGs in the enriched KEGG pathways and target genes of bta-mir-223 or bta-mir-21-3p (Table **S11**)  Click here for additional data file
Genes (34): BCL2A1 CCL20 CCR1 CD14 CD40 CD55 CSF3 CXCL14 CXCL2 CXCL8 CXCR2 FGR HCK HSPA6 IL17A IL1B IL1R2 IL1RAP IL2RA IL6 IL7R JAK2 KIT LIF NAIP NCF1 NFKB2 NFKBIA PTGS2 SELP SOCS3 TNFAIP3 TNFRSF21 TRAF1

Column: fcimb-06-00193.nxml--Gene_name
Caption: In this context, 1**5**  Detailed information on the previous QTLs containing DEGs and target genes of DE miRNAs within High vs. Control comparisonENSBTAG00000010852AJUBASCN1ATRIM29CCDC65RND1ENSBTAG00000039992ENSBTAG00000037775NRCAMSLC26A4CXCL14SLC4A11SCNN1DENSBTAG00000035926PLAURTEX101ENSBTAG00000006859IL6GSAPRRADENSBTAG00000023659ENSBTAG00000038706IRG1FASNFOXA1AQP5NFE2KERA
Genes (21): ACOD1 AJUBA AQP5 CXCL14 DRC2 FASN FOXA1 GSAP IL6 KERA NFE2 NRCAM PLAUR RND1 RRAD SCN1A SCNN1D SLC26A4 SLC4A11 TEX101 TRIM29
